Source: Rummagene, which extracts columns of genes from supplementary tables. Genes are given as human symbols even where the study used another organism, and not in the table's order.

Genes (7): APP BACE1 BDNF HTT REST SORL1 UCHL1
Column: fncel-08-00089.nxml--TGT_ID
Caption: Table **1**  A selection of known coding/non-coding or coding/coding gene or protein–protein interactions involved in neurodegenerative diseases, derived from the current literatureSORL1BACE1GABA B2APPRESTBDNFUCHL1HTT

Paper: PMC3973899
